Paper: PMC9046079
Source: Rummagene, which extracts columns of genes from supplementary tables. Genes are given as human symbols even where the study used another organism, and not in the table's order.

Column: 41551_2022_863_MOESM2_ESM.xlsx-ST_5_Summary-Unnamed_1; 41551_2022_863_MOESM2_ESM.xlsx-ST_5_stem_G1S-DE_results_ranked_by_Log2_fold-change_for_stem_G1S
Caption: screen with a target-selective inhibitor library of 433 annotated compounds with high specificity to **1**  Small-molecule library used in the primary screen, marker genes from scRNA-seq for organoid-differentiation time courses, and differentially expressed genes and gene-set enrichment analysis
Genes (73): MCM3, EBNA1BP2, NUCLEOLIN, HNRNPM, PAICS, PCNA, HNRNPD, CHAF1A, MCM6, PA2G4, RANBP1, FAM111B, H2AZ1, TUBA1B, NASP, TCOF1, CCT5, NOP56, RCC2, XRCC5, HNRNPAB, OLFM4, MCM7, TIMELESS, DNMT1, RIF1, MTHFD1, RGS5, PPM1G, MCM2, HSPD1, HELLS, NME1, PARP1, PRKDC, MSH6, SRSF2, H1-5, CLSPN, C1QBP, SMC1A, NOLC1, TUBB, LDHB, GINS2, IARS1, TGFBI, SMOC2, SSRP1, MCM5, NUDC, SLC12A2, TNS4, CDK6, PTMA, H4C3, LRIG1, ASCL2, MCM4, MYB, HNRNPA2B1, ATAD2, STMN1, FBL, DCTPP1, FEN1, DDX21, HNRNPU, CCT2, EPHB2, SUPT16H, CLDN2, THBS2

Column: 41551_2022_863_MOESM2_ESM.xlsx-ST_5_Summary-Unnamed_3; 41551_2022_863_MOESM2_ESM.xlsx-ST_5_enterocyte-DE_results_ranked_by_Log2_fold-change_for_enterocyte
Genes (134): KRT20, IL32, TSPAN8, MME, C1orf115, GCNT3, MYO15B, SI, ERBIN, CYP2C19, FXYD3, GPX3, CEACAM5, PKIB, PEPD, CTSA, DHRS11, SLC34A2, DSC2, SLC40A1, FOLH1, PLAC8, FABP1, APOA4, ANXA10, MEP1A, HLA-C, BIRC3, SMIM24, MDK, MEP1B, TFF1, TPM1, ACE2, LGALS3, CTSD, CYSTM1, DUOXA2, RBP2, CYBRD1, DUOX2, ABCG2, REG4, ADIRF, C17orf78, HSPB1, AKR1C3, IFI27, PHGR1, MYH14, SMPD3, DST, SLC11A2, RNASE1, IQGAP2, CHP2, FABP2, ADH4, CDHR2, TRIM31, ABCB1, TIMP2, TSPAN1, SLC39A4, CEACAM6, APOA1, B2M, OTOP3, MGLL, PI3, TNFSF15, HSD17B2, MUC17, SLC4A4, TM4SF20, MISP, TMPRSS2, ALDH1A1, TM4SF4, OAS1, MXRA5, MUC13, TFF2, ANPEP, CTSE, CYP3A4, DGAT1, ANXA1, CBR1, APOB, RGS2, ACSL5, PCK1, SLC46A1, ATP2B1, CES2, VAMP8, GDA, SLC5A1, SDCBP2, HPGD, C11orf86, SULT1C2, MYO1A, PIGR, ITM2B, SULT1A1, ENTPD5, AOC1, AKR1B10, SLC26A3, SLC39A14, HLA-DRB1, CDHR5, MTTP, TMEM45B, ANXA13, RHOC, SLPI, COXFA4L3, AHCYL2, SLC4A7, SLC35G1, BTNL3, BTNL8, TMEM54, CIDEB, EMP1, CGN, MOGAT2, VNN1, CREB3L3, ALDOB, SLC3A1

Column: 41551_2022_863_MOESM2_ESM.xlsx-ST_5_Summary-Unnamed_5; 41551_2022_863_MOESM2_ESM.xlsx-ST_5_DUOX2_WAE-like-DE_results_ranked_by_Log2_fold-change_for_DUOX2_WAE-like
Genes (91): BHLHE40, SERINC2, PAM, CD55, SAT1, MUC1, BNIP3L, EGLN3, CCNG2, DUOX2, IGF2R, B2M, C17orf78, ATP1B1, DMBT1, FCGRT, TM4SF20, CEACAM1, QSOX1, OS9, LAMB2, CST3, FTH1, SOX4, GSN, PTTG1IP, TMEM59, RNF186, SLC40A1, PAG1, MDK, ARRDC3, PPDPF, CAPG, SH3PXD2A, CA12, ERO1A, MET, SLC44A2, CEACAM5, PLOD2, NDRG1, SLC6A8, MUC13, TIMP2, TINAGL1, IGFBP2, LAMB3, LGALS3BP, ATP1A1, RNASE1, CLU, PPP2R2A, ADM, HLA-G, SLC2A1, INSIG2, DPP4, PSAP, CTSD, EIF4A2, ANPEP, LRP1, BACE2, ZNF395, APP, GRN, CD59, NPC2, P4HA2, GDF15, INSR, GPRC5A, TNFSF15, PFKFB4, APLP2, HLA-B, PFKFB3, PBXIP1, PGPEP1, AKAP12, RPS4Y1, AOC1, ERRFI1, MUC17, CES2, P4HA1, DUOXA2, FAM13A, TAPBPL, VEGFA

Column: 41551_2022_863_MOESM2_ESM.xlsx-ST_5_Summary-Unnamed_6; 41551_2022_863_MOESM2_ESM.xlsx-ST_5_quiescent_progenitor-DE_results_ranked_by_Log2_fold-change_for_quiescent_progenitor
Genes (35): CCND2, CYB5B, ZMAT3, PIGR, ABHD2, MDM2, ALDH3A1, ISCU, RAMP1, SPNS2, ALDH1A3, SLC12A2, HMGCS2, CD44, SLC6A20, SQSTM1, ETV4, TNFAIP2, CCND1, SARM1, UCP2, CEL, MECOM, TNS4, ENC1, LRATD1, LCN2, SLC43A2, IFI6, FDXR, AQP5, TESC, IL33, ALDH1B1, BMP4

Column: 41551_2022_863_MOESM2_ESM.xlsx-ST_5_Summary-Unnamed_7; 41551_2022_863_MOESM2_ESM.xlsx-ST_5_goblet-DE_results_ranked_by_Log2_fold-change_for_goblet
Genes (40): ELAPOR1, ITLN1, GNE, WNT4, HES2, CABP7, ACSL6, DLL1, CELA3A, RAB27A, ATP2A3, FCGBP, ENO3, ZG16, SELENOM, AQP3, HEPACAM2, FER1L6, FMOD, MUC2, SYT7, REP15, FOSB, SAMHD1, BCAS1, ISX, SPINK4, CLCA1, FAM222A, SPDEF, CAPN9, SCG5, IL1R2, RAB26, ANO7, FAM174B, SYTL5, SLC39A8, GALNT8, FAM177B

Column: 41551_2022_863_MOESM2_ESM.xlsx-ST_5_stem_G2M-DE_results_ranked_by_Log2_fold-change_for_stem_G2M
Genes (109): RAN, SACK1D, TUBB, HSP90AA1, H2AX, SAPCD2, NEK2, PRR11, KNSTRN, CCNB1, NCAPG, ANLN, GPSM2, KIF14, KIF20B, PBK, ARHGAP11A, CCNA2, KIF4A, BUB1, TTK, CKAP5, NSD2, KIF11, TIPE1, CENPF, KPNA2, H2AZ1, BUB3, RAD21, LMNB1, NUCKS1, NUF2, HJURP, CDK1, PRC1, LMNB2, KIF23, DEPDC1, NCAPD2, CDCA2, H1-4, SGO2, DLGAP5, ASPM, SPAG5, RRM2, AURKA, CDCA8, IQGAP3, GTSE1, TUBA1B, TUBA1C, ECT2, TPX2, MKI67, UBE2C, SFPQ, ANP32E, MDC1, PTTG1, RANGAP1, CDKN3, CCNF, CIT, STMN1, KIF20A, LBR, KIF15, H4C3, NOP56, KIF2C, HMGB2, BUB1B, NCAPH, TACC3, SMC4, TMPO, ARL6IP1, TOP2A, KIF22, CKS2, HNRNPA2B1, CDC20, ODF2, NUSAP1, HMMR, TCOF1, PLK1, CCNB2, CKAP2, CENPE, MAD2L1, AURKB, NDC1, BIRC5, SMC2, CEP55, CDC25B, KNL1, HP1BP3, INCENP, FOXM1, RACGAP1, KIFC1, H1-5, NDC80, DTYMK, TUBB4B

Column: 41551_2022_863_MOESM2_ESM.xlsx-ST_5_progenitor-DE_results_ranked_by_Log2_fold-change_for_progenitor
Genes (8): KRT7, KLK7, LSS, FDFT1, KLK6, ACSS2, SCD, FGFBP1

Column: 41551_2022_863_MOESM2_ESM.xlsx-ST_5_WAE-like-DE_results_ranked_by_Log2_fold-change_for_WAE-like
Genes (175): KCMF1, ALDOA, PLOD2, DDIT3, STC2, PIM1, QSOX1, AHNAK, GFPT1, TINAGL1, ATF4, KMT2A, SERPINB1, ERN1, ANGPTL4, EIF4A2, PLEKHA1, SLC51A, SLC6A8, PTPRF, FHL2, GDF15, PLAUR, FNDC3B, CLK3, RIOK3, FLNB, WASF2, RELA, SEC24A, ATF3, RBPJ, PLIN2, RASSF7, SLC2A1, TGFA, FAM13A, DSP, EZR, KDM7A, DNM2, EGLN3, DDIT4, VEGFA, DDX3Y, BNIP3L, GDE1, PRKAB2, NEDD9, PNCK, FEM1C, P4HA2, SLC50A1, HILPDA, CLDN4, GPI, PDLIM4, ALDOC, RNMT, CXCR4, RRAS, CA9, PRSS8, GLRX, DHRS3, CYP2S1, MXI1, HLA-G, GBE1, SH3GL1, NFIL3, BAIAP2L1, ASPH, PCK1, NIPA1, TMEM123, KDM3A, RBCK1, TFF3, DUSP5, RHPN2, OPTN, KLF6, CDA, GAPDH, COL17A1, UBE2R2, NHSL3, STK17A, FOXO3, ITGB4, WDR45B, PPP2R2A, SORL1, ENO2, S100A14, ARRDC3, RPS4Y1, MXD1, LGALS1, CLK1, MED15, BHLHE40, PHKA2, RBM39, PTPRR, SEC31A, ERRFI1, LEMD1, BTG1, FOS, PFKFB3, PAG1, ANKRD37, ANG, LRP4, UBC, KDM5B, LMO7, JUN, MKNK2, SEMA4B, ERO1A, CDCP1, FA2H, GADD45A, P4HA1, EIF1, ZNF395, GOLGA2, CHD2, CAMK2N1, LAMB3, CCNI, SERINC2, TNNT1, ADM, SDCBP2, PFKP, HLA-E, PMM1, POFUT4, RNF186, SEMA3B, HK2, PPP1R15A, HSPA5, AKAP12, MT1X, ELF3, TXNIP, IGFBP3, ECM1, LMAN1, PLEK2, PTTG1IP, VDAC2, SNRK, PNRC1, SERP1, MPZL2, BACE2, SEC24D, NDRG1, EGFR, OTUD3, HERPUD1, TMSB10, LRP1, ZNF292, HPCAL1, EFNA1, ADIPOR2, PPARG, SAT1

Column: 41551_2022_863_MOESM2_ESM.xlsx-ST_5_enteroendocrine-DE_results_ranked_by_Log2_fold-change_for_enteroendocrine
Genes (135): EGR1, SNRPN, RFX6, LFNG, MBOAT2, SOAT1, ARFGEF3, RAB3B, BAMBI, BMERB1, KIDINS220, BCAR3, ADCY1, ERO1B, KCTD12, MAP1B, ATP2A3, YPEL1, HSPA2, PDE3B, ZFHX2, RASD1, MTURN, MAP2K6, DEPP1, DNAJC18, TUBA1A, APLP1, SETBP1, WNT4, CYP27A1, CLCN4, SHROOM3, STARD3, GSE1, KCNK3, SLC38A11, RGS2, CADPS, CPLX1, FAM222A, BMF, RIMBP2, SCGN, TMEM61, MYL6B, ARNT2, KLK12, LYPD1, ELAPOR1, SYT7, NR4A2, CACNA1A, TMEM132A, NREP, MCF2L, STMN1, NEUROD1, USB1, CGNL1, NFASC, ELL2, MEX3A, OGFRL1, BLMH, BAIAP3, DMPK, SDK1, GCH1, TOX, JMY, ASRGL1, FAM174B, SLC36A4, ETS1, TENT5C, SMARCA1, SHF, PDZRN3, RAPGEF4, CPE, TPPP3, MFGE8, SPINK4, SLC29A4, DSEL, RAB26, MOB1B, SLC24A1, CHGA, ZFTA, RBP1, CEP170, SPON2, FOXA2, GADD45G, STXBP1, CACNA2D1, MDK, CHGB, ZNF618, KIF3C, PSCA, CDKN1C, SCG5, NBEA, ADA2, GDAP1, HEPACAM2, RNF14, CD99L2, ERLN, MAP6, CXXC4, SCG2, BEX2, PRUNE2, GNAZ, RAP1GAP2, GDF11, RAB37, ZFYVE16, MAB21L4, BACE1, PROX1, MAGED1, UCP2, FBXO32, INSM1, SUSD2, NR0B2, PCBP4, DISP2, DLL4, CA8
